Paper: PMC13812478
Source: Rummagene, which extracts columns of genes from supplementary tables. Genes are given as human symbols even where the study used another organism, and not in the table's order.

Column: v1.xml-Table_3-ID
Genes (6): TM9SF4 SUSD3 VPS33B XRCC3 LSM10 PTPDC1

Column: 41398_2026_4428_MOESM6_ESM.xlsx-Sheet1-Unnamed_1; 41398_2026_4428_MOESM6_ESM.xlsx-Sheet1-Unnamed_2
Genes (9): VPS33B TM9SF4 LSM10 MAML3 CLGN XRCC3 TMEM106B SUSD3 PTPDC1

Column: 41398_2026_4428_MOESM7_ESM.xlsx-Supplementary_Table_7-Unnamed_1; 41398_2026_4428_MOESM7_ESM.xlsx-Supplementary_Table_7-Unnamed_3
Genes (6): XRCC3 SH2D6 RBM6 RNF123 KAT8 MST1R

Column: 41398_2026_4428_MOESM8_ESM.xls-Sheet1-Unnamed_2
Genes (8): KLC1 COMT APOA2 CD40 NLGN1 FAM20A MST1 GALNT2
